Paper: PMC4491207
Source: Rummagene, which extracts columns of genes from supplementary tables. Genes are given as human symbols even where the study used another organism, and not in the table's order.

Column: 13229_2015_29_MOESM1_ESM.xlsx-3_gene_targets_STS_PAC_miRNA-Unnamed_1
Genes (311): SERP1 SEMA6D E2F5 TGIF2 BTAF1 NCOA1 BOLL TRANK1 SETBP1 TM4SF1 IPMK TNKS2 ZNF124 ATF2 ABCB7 KCNIP3 RABGAP1L ADAR NANP NFAT5 ZNF148 LIPI PTPRG TIGD6 PIRT HNRNPU TMCC1 TACR1 MIER1 CTTNBP2NL S100A7A PABPC4L IKBKB JOSD1 ARHGAP20 MMD ENTPD1 IMPACT GOLPH3 SPINDOC TAGLN2 BAG4 ZMAT3 SNX25 CD164 NEXMIF SPTBN1 HMGCR ARFIP1 WIPF2 SKIDA1 ABCG5 SHANK2 MAP1A RNF19A CDC42SE1 POGK PDGFA PGD KCTD10 CNOT3 PLXNA4 WWC1 HMBOX1 SPEG MSANTD2 EDN1 FBXO33 PTBP1 MGAT4A ZNF365 DGKH SP2 ZNF547 PPP4R3B CDK14 CEBPZ FOXP1 THRB PFDN1 PCARE RNF145 NDRG3 BSN ARF3 TRA2B CAPRIN1 CAVIN2 ZFP36L1 ZNF280C SLC35B4 TTC3 STARD7 ATP5F1A ARPC3 TNPO2 SLC25A53 KTN1 MC2R XPO6 PDIK1L EPB41L1 PAX7 RNF138 CNTN6 MTSS1 YWHAZ PIGF MXD1 SFRP1 STC2 PLEKHO2 SMIM14 UST ANXA2 TGIF1 LPP KAT6A ETS1 PSMA3 CALM2 PCDH17 RIT2 ARAF GLS2 CPED1 FUBP1 SLC10A7 TCF7L2 BDNF SLC25A30 PFN2 PDCD4 SULF1 FNDC3B C6orf120 YLPM1 OSBPL7 SLC39A10 FNDC3A MAGI2 COL25A1 MAP4K3 TMEM135 PDE8A UBE2H TMEM178A PAX3 TMSB4X HS3ST3B1 CREB5 FOXP2 NXT2 G3BP1 NEUROD1 TWF1 CPLX2 HSPD1 PPP2R5A JARID2 HIVEP3 MMRN1 ADCY1 NAMPT GIPC2 HELZ2 NFATC2 GPR137C RIMOC1 GPD2 CD2AP FN1 FUT3 LIX1 KIF2A IFT52 ZNF599 HOXB4 SEC63 TLK1 WNK3 TNRC6A PTPN1 KCNA5 LAMC2 FRS2 STAG1 RAB43 SPRED1 PDE7A ARCN1 UTRN ANKRD23 CXCR4 CERT1 CLCN3 HYCC1 PRKACB SYT1 ANP32E API5 MAB21L1 NOL4L ADPGK KLHL42 WDR1 AKAP11 SACK1A BICD1 RSBN1 NEDD4 CNN3 ZFP36L2 SMARCC1 RICTOR COL19A1 TEX2 FAM91A1 SH3PXD2B SRI ORC6 YWHAQ RPP21 MNT HMGN1 MAX G6PD AZIN1 CPEB1 FAM168A SLC44A1 THUMPD2 EVA1C OTUD7A ATXN1L SEC62 ADAMTS6 RGS7 GLCCI1 NETO2 NFATC3 C2orf69 TRIM2 HACD3 PLPPR4 SAMD8 INMT PI15 UNC119B MYO15A TIMP3 SLCO5A1 CCDC170 SNAP25 FBXL14 METTL21A GPR6 EPPIN NBEA PCBP2 GYPE ZNF250 ZNF264 HNRNPA3 BCL7A SRSF9 UBE4A KCND3 FYB1 CSNK2A2 TPM3 RNF38 CLTC SAMSN1 EFNB2 SLC25A22 SRSF1 SLC71A1 RABEPK GAN THOC2 MRO H3-3A DDX5 ZNF827 ANKIB1 NRP1 ZNF571 GPR85 RAB5A PPP1R36 PARP11 VAMP4 GPR158 MAP3K1 ARK2C ANXA4 NUCLEOLIN EIF4E CORO1C NXPE2 ZBTB4 SUSD1 CREBL2 GCH1 USP38 GJA1 MATR3 CAAP1 TPM4 SPTLC3

Column: 13229_2015_29_MOESM1_ESM.xlsx-3_gene_targets_STS_PAC_miRNA-Unnamed_2
Genes (590): BCAT1 BOD1L2 LPCAT2 WDR26 GPC4 LPP HERPUD2 ZNF704 ITSN1 CLCN5 HMX1 RC3H2 SLAMF1 SHPRH AS3MT SLC35E3 IPO7 PTPRN2 GLDN ZNF227 PBX3 FBXL5 POTEC RNF157 ZNF268 LIF ZHX1-C8orf76 KMT2C DAZAP2 CCDC7 MEP1A PGM3 LRRIQ3 VEZT KLRC2 RAB1A CCDC88A SLK ACVR1C MYOG SRRM1 CYCS ANKRD62 CAV2 SPATA6 ABHD17B IL18R1 OSBPL6 CDC73 CADPS AP1B1 OSBPL8 DAZL PDE5A YTHDC2 PAPOLG SUB1 RTN1 GCSAML RB1CC1 GNG2 CD8A RCHY1 NDUFA5 RRH MARCHF7 DZIP3 CFL2 CPE OTUD1 FIGN USP45 DIPK2A SYAP1 C5AR1 ZSCAN4 SETD3 PRTG FRYL GNG12 ZNF280D SMYD1 MEST RBM41 PIP4P2 RNF180 PGM2L1 IFIT5 DDX60 ZNF441 CT47A12 MRPS25 STK4 IQGAP2 NRXN3 CFAP20 KIF15 NUTM1 PCDHB10 LILRB1 FBXO33 INO80D TET2 CAPS2 MBNL2 ZNF710 MME EBF2 YOD1 BMPR2 TAF5L GALNT7 PIGP MBP EMB PRR20B SPOPL TGS1 GOLGA8F GPATCH4 FAM81B NRK SLC25A24 VRK2 CD226 C1D LRRTM2 RSBN1 RELCH CWC27 VCX2 ZFP30 OTUD6B UQCC1 VCY ZNF487 USH2A SLC44A1 FUT2 FOXO4 PTGER3 TMEM260 CT47A2 SPCS3 RUNX1 INPP4B NOL3 RASGRF1 ZNF532 TCEAL7 DCK TCF4 FABP2 BCHE HOXD8 LRP2 ME1 FCRL5 MEGF11 DPYSL2 C1QTNF7 MAPK6 KIF3A TMPRSS15 GRK4 TMEM45A SYCE1 ADGRG4 KLHL2 IGSF11 ATP5F1E PTPRT NF1 ST8SIA2 PKNOX2 CPD CNKSR2 ACVR2A UNC80 SMARCA5 IRAK3 PRR20E FNIP1 PAX6 JAG2 C2CD4A LCORL DELE1 CA8 GPR180 PRG4 ADGRB3 RAD51AP1 PPIG RANBP3L ZNF480 LRRC8B PRDM8 EIF2AK2 SNX1 GLT6D1 PHKB DENND2C PPP2R5A RNF38 BACH2 PPP1R12A SLC10A2 CT47A1 SLC38A2 ZFP28 YAF2 JADE1 RBFOX1 RBAK CT47A10 IPMK SFI1 TNKS2 THOC1 FBXO3 PAQR5 ADCYAP1 IMPACT QSOX2 DRAM1 PTCH1 PURB ELOVL4 OR9Q1 NUFIP2 DCLK1 C5orf47 GLI2 SEPSECS ZBTB34 ADGRG6 ODF2L COL11A1 CHPT1 PTPRD CSTF3 SCN9A STK32A CT47A8 RASSF6 PRKCA RAB3IP RPS6KA3 CHMP3 NCS1 ANO3 ARMC2 OSTN ZNF84 CT47A6 OLFM3 ASPA ETFDH CRISPLD1 STK35 LUM LHX9 MAP10 SYNC RAB11A ZFP14 NLGN1 ELAPOR2 SPSB4 CD2AP YES1 COPS8 ZDBF2 ALX1 DMXL1 SLC36A2 DAZ3 DPY30 IRF6 ACTL6A RPS6KB1 PIK3CA SLC2A13 ATP11C SLC14A1 OGT DSEL CDK13 FAM133B PLCZ1 MAMDC2 GCC2 TSNAX MTERF3 IL17RE NAT2 PITPNC1 SSH2 UVRAG CT47A4 DCPH1 CSDE1 DENND4C ZNF655 LEPR ZNF527 NLN STRAP MED13 SH2D1A DAZ1 CHP1 PARM1 NAPEPLD RXYLT1 TFRC AP3B2 SLC25A40 PTPN4 ZMYND11 FAR1 IFNG CYBRD1 CCDC178 ABCD2 FGF2 ANK3 KIFAP3 USP47 PDPK1 KLHL42 NUDT19 ZNF140 GSR RAB27B JAKMIP2 PANK3 NECAB1 ARMCX2 LYPD6 OPCML PPP1R3A SETX GLRA3 NIBAN1 FAM133A GOLGA8G RGS5 PRR18 POLQ PGLYRP4 ARID2 PPP4R2 NRAS GRIN3A APPBP2 CPEB4 CCNC FMN2 ST3GAL6 CT47A7 PIK3C2A PJA2 PPP4R4 ZNF585B ARMCX3 CYBB USF3 LYSET LMO7 BMX NANOGP8 RLIG1 DAZ4 TMEM38B AHCTF1 DAZ2 MAP4K5 DDAH1 FZD3 TP53BP2 KLHDC2 CTTNBP2NL WNT9B TMPRSS2 ITGAV ZNF334 SNTN NUP43 DNAJB14 RUFY2 TRPA1 ANKIB1 SORBS2 TDRD6 PCDH12 GSE1 BRWD3 SLFN5 IL7 SLITRK4 BAP1 HRG BCAR3 SRSF10 LRRK2 RBM4B IRF8 SIGLEC11 NR2C1 PTGS2 CT47A11 SORL1 CALB2 KLHL4 ENO4 LRCH2 ZNF286A LEMD3 PREX2 MFN1 DDX60L FAM120A PAX3 CASK FER DNM3 MAP2 TEX15 SYNDIG1 TFAM FOXP2 EML1 DMTF1 MIER1 ARMC8 SOSTDC1 ATXN7 DCAF17 FBXL3 CT47A9 ILRUN ELMOD1 MRPL22 CMC4 CCDC71L ZNF423 CT47A3 ITPRID2 NEK7 SHLD3 MAP3K20 MCTP2 TSEN15 SNTB1 ZFHX3 TRAK2 MFHAS1 USP46 PHLDA2 SNX7 PLAU CCSAP CFAP54 GPRASP2 NAA15 AKAP19 PKN2 MAGIX TMEM255A EIF4B SLC30A5 ZNF618 PTEN SLC12A3 ZFP37 CCSER2 MYNN DENND11 SLC36A1 MKRN3 MOB1B RIMBP2 PLPPR1 CDC14A VWDE ABCB10 NEGR1 LYRM7 TTC33 DHFR2 MYEF2 KIF12 CFAP300 TIGIT PRDM4 MTO1 RFX3 ZFP2 TMOD2 UTP23 CSNK1G3 TCF7L2 SETD7 TMEM62 AGL NUDCD3 POU3F2 CXCL8 SNAP25 ASB14 GNPNAT1 STMN2 PTER VCY1B GPBP1 SQLE LIN28A NHS ZNF614 ITGB6 ST8SIA4 PHACTR2 BRINP3 SESN3 SERINC1 ZC3H12C GRIK3 GABRB2 CEP68 KLF12 NABP1 PNPT1 USP7 TBC1D4 REV3L CCDC179 COP1 MDGA2 FOXD3 C9orf40 RAB11FIP2 ZNF680 CARNMT1 HIKESHI FRMPD4 PRSS35 GPRASP3 FOXJ3 IGF2BP1 PLAG1 CCDC50 RBM26 NUDT12 TGIF1 ARL8B PAK3 DIRAS3 SLC1A2 FOSL2 ADGRF3 KCMF1 FAM20B ABCA12 PLP2 ACSL6 CCNH IRF2 AQR CHCHD7 SYT4 SSR3 ALKBH1 TLR8 C1orf141 INSYN2A SLC25A27 PTPRR TBC1D32 SPATA6L SEC24B ADCY7 RAB9B MFSD6 VMA22 TRMT1L GPHN PSD3 PGR

Column: 13229_2015_29_MOESM1_ESM.xlsx-3_gene_targets_STS_PAC_miRNA-Unnamed_3
Genes (323): TMEM39A SULT1C2 NEGR1 KCNV1 KLHL41 UBL3 CDK7 GIN1 RREB1 GCLM RIC8B APC ABHD1 PPP2R5E PM20D1 PDE2A INTS6 ARID3B LYPLA1 AP3M1 ZNF239 PTH1R FSTL1 CCDC30 TXNL4B OR51E1 INA RHAG PIK3C3 RUNX1T1 GLIS3 OGA VPS50 RFX3 PGR IVD DDX60 BEND4 ZBTB26 ATP13A3 ZNF514 DR1 CLUH KLHL42 WEE1 WDR36 PGBD3 LRRC8B PDHA1 CAVIN2 WDCP USE1 DYDC1 POU2F2 SCUBE2 GPN3 LPP GOLGA1 PLPPR4 SNX4 ALG3 ATXN1 SEMA3A ST6GAL2 ZNF827 CBFA2T3 STRBP SERPINB4 SNX18 POLE MAMDC2 NMD3 NAP1L3 PPP1R3A CEP350 PGAP1 ZNF680 CLIP3 NXPE3 CBX6 ACVR1B RNF166 LRRC15 PCSK5 FAM199X NPAP1 TMEM243 VAMP3 IGF2R TMEM270 ZNF480 LPCAT3 PNMA3 TMEM232 SKAP2 TMED7 PPM1B MEX3C EPHA7 CUL3 UGT1A8 SEPTIN7 RIMBP2 SLC38A11 CDK12 BRPF3 EYA2 RCOR3 RGS5 DNM1L RNF169 MFAP3 KIAA0232 PIK3R5 CNOT10 ID4 HNRNPA2B1 TGOLN2 ZBTB1 HNRNPF CPN2 PIGZ SLC4A10 FBXO21 SLC7A7 AP4S1 GOLGA8F SLTM EML4 POLR3E CTAGE4 ATP2B1 CYP3A5 DRGX C1QB TRPV3 CYSLTR2 SLC38A2 RRM1 ELOVL7 C5orf63 SLC30A5 TUBGCP6 IPCEF1 DNAJC21 U2SURP LARGE1 EIF3E FAHD2A TSPAN3 RAB8B SLC26A2 ATAD2 ADGB SKP2 PEG10 KIR3DL1 C2orf69 GNPDA2 PNMA6A AMD1 COL5A1 DLG3 MCM2 SEMA3C CADM2 CTAGE8 SUSD4 HNRNPR ABHD17B BICD1 ADAM22 KRTAP1-1 RAP2B GLS2 GRIA1 CCDC73 NME8 ZFY NCOA1 MIB1 CNKSR2 KANSL2 TRIB2 ZNF598 DESI2 SON SOX6 VGLL3 RASSF3 KIR2DL4 UBE2D3 RSBN1 CHODL CYSLTR1 ADGRB1 STK32A ATP2B2 USP31 SLC29A2 CNBP ARIH1 PLD1 SLC5A3 MTCL2 TRIM37 NRP2 STMN2 PTEN TMSB15B FAHD2B LRATD2 PCNX2 VWA5B1 FGF9 WFDC6 SMARCA1 WDR19 FAM9B BLMH LRRTM3 SMARCD3 TMEM39B NDST3 ASPN OTUB2 RAB11FIP2 DCX TENT4B SPANXN1 NARS1 ITGA8 STRADA GPATCH8 TRPC3 JMJD1C CEP135 EDF1 NEK10 RBAK RINT1 SH3TC2 LCP2 CRHR2 ARL16 SPINK8 TNPO1 MAPK10 SMPDL3B PHF3 TAFA1 ANKAR INTS8 USF3 SDR42E1 RASEF POLDIP3 ITSN1 ZEB1 POLR1B WDR31 SLC39A11 EML1 ANKRD30BL FGF2 ZEB2 ATP6V1H RLIG1 CTAGE9 ETV3 FAM9A ZNF142 FBXW11 PGGT1B FBXO11 CDCA3 SNAI2 SLC35A3 RASGRP2 KIR3DL2 ZNF250 GOLM2 RANBP17 UNC5D CD53 FZD3 EPHB3 FAM53C MAP3K7 CGGBP1 PTGER3 ZNF263 FBXO3 LRRK2 CWF19L2 CDC14B NTRK3 COPZ1 GOLGA6L4 ROR1 SLC35F5 NT5C1B SAMD5 ATXN10 SYT16 FHIP2A ERCC6L2 CTAGE1 MMUT RAB6A SLC22A24 SPAG17 CPQ ZNF652 PPM1L SHROOM2 PTPRD PIEZO2 ZDHHC15 PYGL ADAP2 RABL2A MTNAP1

Column: 13229_2015_29_MOESM1_ESM.xlsx-3_gene_targets_STS_PAC_miRNA-Unnamed_4
Genes (30): BRWD3 GJC3 BTAF1 ZNF677 KANSL1L CREB1 ANKRD17 RS1 TFAP2B HHIP BORCS7 APOOL ETF1 INSM1 EIF2S3B DENND5B ZFX CCDC68 PDE6D KCNJ3 DMRTA1 SLC25A31 SLCO3A1 UBR3 NEUROD1 CDK8 NSD2 FAM9C LUC7L3 EIF3F

Column: 13229_2015_29_MOESM1_ESM.xlsx-3_gene_targets_STS_PAC_miRNA-Unnamed_5
Genes (234): KMT2C GRB10 SMAD5 LINGO2 LY6E DNM1L PLAC8L1 CCL18 COX18 CRB1 ANKIB1 ZNF518B DCBLD2 TMEM117 LRRC34 CCNA2 BICC1 UBASH3B MSANTD3-TMEFF1 HYCC1 NKTR MMP24 LRCH3 SLC30A5 UGP2 KBTBD2 PCNP VCPIP1 ELP3 FBXO28 ENTPD1 ADAMTSL1 CSTF3 CYB5R4 LANCL3 PTPN21 MACIR MEX3B TLK2 PLEKHA8 GNG12 NUFIP2 PURB HLTF NCOR1 ARID4B C3orf52 CALCR RNF169 TBC1D9 TBX15 ABITRAM APC ZBTB10 CLIC1 ZNF148 EPHA5 VKORC1L1 C7orf25 CUX2 THBS1 BICRAL NLN SLC6A1 SMURF2 RHOBTB3 ANO4 TBCEL PICALM IRGM HPS1 SPR SAMTOR RBM4B ZC3H18 CXCL10 KITLG TAX1BP1 JMJD1C NFIB ABCA1 SLC37A3 EPB41L2 CSTF2 RBM12 SPDYE1 LRRC36 XPO1 STK3 PCIF1 TMEM158 MMP16 NWD2 SLF2 RGPD1 FAM81B TMEM123 LUC7L SLC30A9 MOSMO PUM1 UBTD2 PBRM1 GLYAT ZNF700 MYO16 TBL1XR1 FGF7 GABPB2 TMEM190 ZNRF2 PEG3 CAMK4 LPAR1 MLLT3 OSBPL3 CCDC47 PSMF1 TOMM70 PPP1CC ABRA DNAJC25-GNG10 HERC4 HECW2 DENND4A PCLO EIF4A2 LRRC8C EPC1 PLPP7 SCAF8 VEGFA MAPK9 TBC1D31 SCUBE2 MACF1 NAV3 CYP27C1 CACYBP BBS4 PPP4R2 IRF2BP2 USP51 NOVA1 C14orf39 WDR33 GJC1 SRSF11 SLFN5 CRIPT PRKRA FAM135A REV3L CCDC39 ZNF449 GNG10 CYRIA SLC60A1 ZNF655 NSUN3 APTX BMPR2 CDH10 NSRP1 FNDC3A CLEC17A ARHGAP21 ELOVL5 MAST4 BACC1 OXR1 DRC2 SSBP2 GHITM YAP1 ERAP2 GRIN2A LGALS8 NCAM1 HAL ZNF143 ZNF300 HOPX MXD4 RAB5A N4BP2 RICTOR KLF6 ZNF470 ANKRD26 DSEL ZNF536 NAPG RGPD6 LRIF1 WNK3 INHBB SESN3 MAT2A PDE10A ZIC1 ATG4A TFCP2 EBF1 CDC7 MBD5 AGL PNN INTS8 SLIT2 ZFHX2 GRAMD1B ATP1A4 RGPD8 ATP11C RERE U2SURP SPDYE3 NT5C3A CSMD1 FBXO36 PRR20E CEP85L CDK2AP1 TNPO1 ACADM GKN2 NCKAP5 ZFPM2 ZSCAN30 SMARCAD1 SMAD6 RCAN3 FGF5
